Paper: PMC7671486
Source: Rummagene, which extracts columns of genes from supplementary tables. Genes are given as human symbols even where the study used another organism, and not in the table's order.

Column: ijn-15-8945.nxml--Composition
Caption: 2 min. And their compositions, globule sizes, PDI, and zeta potentials are summarized in **Table 2**  Composition and Observed Responses from Randomized Runs in Formulation ScreeningSize(nm)F1F2F3F4F5F6F7F8F9
Genes (7): F7, F2, F9, F8, ATP5PF, F3, F5
